Paper: PMC3517770
Gene lists read by software from the paper's tables and supplementary files (Rummagene). Names were converted to human gene symbols, whatever the organism studied; row order is not kept.

Column: 1471-2407-12-426-S11.xls-Sheet1-Unnamed_2
Caption: induced in the ‘responders’ while 80 were higher induced in the ‘poor-responders’ (Additional file **11**)  Additional file 11Table S11. Genes significantly differentially induced by RT in responders as compared with poor-responders  Click here for file
Genes (106): SRRM2, KCNJ1, AMT, CNTNAP3, MYCBP, MACROD2, LRP10, CD177, PLVAP, AGTR1, MMP9, CALD1, ADAM17, CST6, ZNF496, POLH, KRTAP10-11, DTX1, MSC, JUNB, SYNCRIP, FRY, SLC25A30, CETP, PCDHGA10, AIM2, OLFM4, SMIM21, H2AC18, H2BC5, IRAK3, SEZ6L, EMILIN2, HYCC2, AAK1, IQGAP1, EDEM2, H2BC12, ZNF71, BCL7A, NLE1, RBFOX2, TRIM2, ZNF521, ATP7B, ARHGEF39, BRI3, PKP1, CLIP2, ADAMTSL5, PARVB, RCAN3, CEP72, DTX3, WSB2, ITGA2B, BACH2, AKTIP, DOCK4, ATF3, BTD, ARK2N, AVL9, PLCB1, SETD5, KCNS1, MYC, IFI27, CGN, NIPSNAP1, NOTCH2, PARS2, HTATIP2, OR5K1, SPEM1, ANGPT1, ROR1, MYNN, PHF8, GAL3ST3, CKAP2L, ACRV1, RGS9, H2BC12L, CACNA1C, VSTM4, PLEKHH1, PPP1R14A, KREMEN1, H4C1, CLIC1, CPA3, SOD2, F13A1, ANXA3, GOLM1, PSG5, MFAP5, H2BC21, ARG1, CILP, TPM1, CXCL16, ATF6B, IGL, YPEL1

Column: 1471-2407-12-426-S10.xls-Sheet1-Unnamed_2
Caption: the ‘responders’ while 352 genes were more highly expressed in the ‘responders’ (Additional file **10**)  Additional file 10Table S10. Genes significantly differentially expressed in responders compared to poor-responders at pre-RT (BAM array)  Click here for file
Genes (309): SGCB, FAF1, UBASH3B, RCAN1, ANKLE2, HK2, PRKDC, ATRIP, MAP3K20, E2F2, CLPS, NBR1, CNTNAP2, CCM2L, ARIH2, HMHB1, SFTA2, LCN8, PDLIM5, LSM14B, KLK13, ACTC1, KCNJ10, MSC, IVNS1ABP, CKAP2, SWT1, FAM9C, LRCH3, NID1, TREH, WNT10B, ANKUB1, FABP7, RAP1A, EXOC4, RBBP6, CDYL2, PPA2, ALG1, GLRA1, VN1R1, DTX1, NECTIN1, MCTP2, TRUB1, CDHR1, CECR2, SLC18A1, FBXW2, HEXIM2, MYOZ1, SEC63, CDK17, WDR27, SMAD2, INAVA, FNIP1, UBE2B, ZC3H7B, FTHL17, OR7C1, FAM178B, OTOP2, SEZ6L, KRTAP5-9, SIGLEC1, TMEM176B, KRT34, FBLIM1, SLC8A2, NQO2, OAS2, DYRK1A, DTNA, COX10, OBP2A, A2ML1, SLC44A1, TEX14, GALNT13, PTPRN2, TRAK1, LFNG, POLR1G, RGMA, FBXO32, HIF3A, ZNF805, ERC1, COL27A1, RIMS4, CEP83, CATSPER3, TAF9B, NUDCD3, EPHB2, SOX12, SUPT20H, NPHP1, TRIP10, OBI1, PPP1R9B, SPTSSB, PHF8, TXN, NEUROG3, SLC49A4, RAB5C, MSL3, HIVEP1, SMAD3, MYH7, ZNF350, HNRNPUL2, CCND1, GGACT, CILP, CPLANE1, DOK7, NUDT17, FADS2, EVPLL, H2AC25, AFAP1L1, ITGB3, EIF4G2, CAV2, GPR17, VSTM4, ST8SIA3, CXCL11, IL40, CHTF8, PDZD2, ATP6AP2, CCNK, BICD1, USP34, CUZD1, CDC14A, TAX1BP3, DAB2IP, AGTR1, IRAK2, PHYHD1, STBD1, IGFN1, PCGF5, HLA-DPA1, NAGS, HS3ST1, ZNF250, TAF1, LACC1, PTN, CAMK2N2, METTL9, GOLM1, PLA2G1B, TUBB2A, GRAP, PRKAR1A, CLDN4, LRRC73, PPP1R2C, PHF20, TP53I11, IL5RA, NIPSNAP3B, PCDHA6, TMTC2, ZIC4, PABIR3, MAGEC1, SEC22C, C1QTNF6, STK32C, PTPRB, BICDL2, ABCC9, LRRC4B, SORBS2, TMEM125, HMG20B, KCNU1, CLMN, ZMYM2, PLVAP, PPAT, PHF20L1, RREB1, BFSP1, WIPI1, UBE2J1, BTD, FRMD4A, MYLIP, SERINC3, EPPK1, NINJ2, WWOX, CST6, ANP32A, ABTB2, ZNF709, TPD52L1, EMP2, FBXL14, GRIN3A, KYAT1, KLF2, AKAP5, ZNF503, PRY, SLC8A1, H2AX, RNF157, PIK3CB, MTSS1, FGF5, SNX19, CDH16, DYRK1B, C6orf58, ZNF33B, H2BC15, TGM3, CCNJ, RSAD2, CDK9, NBL1, NDUFAF1, PPP1R11, CYP2A6, ATP6V0A4, AMZ1, RPH3AL, EPS8L2, CHURC1, SPINK2, DUOX1, SLC5A9, ACTL6B, CRIP3, ARHGEF39, CASP10, TKT, SPINK4, KRT3, RBP5, CYP1A1, CDK19, CNTNAP4, CMTM4, COQ8A, FAM120AOS, AKAP10, CST11, STOX1, KANK1, SLC11A1, RIF1, F12, TYSND1, MCHR1, OPN1SW, TCERG1, ZNF496, HTATIP2, LAMB4, ENTPD4, F5, HLA-DRB4, BRDT, MAEA, FATE1, CABP4, USP13, HTATSF1, CHRD, CYP1B1, CCL27, ENTPD1, CD44, DEPTOR, INPP4A, ZMYM5, CCNY, KDM5B, LINS1, KMO, SH3RF2, CAPN9, ZNF397, PSMD4, CMKLR1, ABCA1, PCDHA10, SRGN, ZNF704, SETD5, NMNAT3, RIMKLA, MFAP5, LAGE3, CLNK, AMACR, EXTL1
